Paper: PMC5081672
Source: Rummagene, which extracts columns of genes from supplementary tables. Genes are given as human symbols even where the study used another organism, and not in the table's order.

Column: 12950_2016_141_MOESM1_ESM.docx-0-Chemokines_pg_ML; 12950_2016_141_MOESM1_ESM.docx-1-chemokines_pg_mL
Genes (19): CCL13 CXCL8 CCL2 CCL26 CCL8 CCL21 CXCL12 CCL3 CCL11 CCL15 CCL27 CXCL10 CXCL5 CXCL13 CCL24 CCL5 CCL4 CCL1 CCL17
